Paper: PMC5630039
Source: Rummagene, which extracts columns of genes from supplementary tables. Genes are given as human symbols even where the study used another organism, and not in the table's order.

Column: supp_gr.220962.117_Supplemental_Table_S4.xlsx-Chicken-GENE
Caption: Supplemental Material
Genes (2369): A2ML1, AADAT, AAK1, AARS2, AASDH, AASS, ABCA2, ABCA5, ABCB10, ABCB11, ABCC10, ABCC5, ABCC6, ABCC8, ABCC9, ABCD4, ABHD10, ABHD12B, ABHD18, ABHD2, ABHD3, ABI1, ABI2, ABLIM3, ABTB3, ACAA1, ACAD10, ACAP3, ACOT11, ACOT7, ACOT9, ACP1, ACP2, ACSF2, ACSL1, ACTN2, ACVR2A, ACYP2, ADAM22, ADAM23, ADAMTS14, ADAMTS17, ADAMTS20, ADAMTS3, ADAMTS6, ADAMTS9, ADAP2, ADARB1, ADAT1, ADCK1, ADCY2, ADCY3, ADCY5, ADCY9, ADCYAP1R1, ADD1, ADGRA3, ADGRG6, ADGRL2, ADGRL3, ADGRL4, ADHFE1, ADPRH, ADRM1, AEBP2, AFDN, AFF4, AFG1L, AFG2A, AFMID, AFTPH, AGAP3, AGFG1, AGGF1, AGL, AGO4, AGPAT4, AGRN, AGTPBP1, AGTR1, AGTRAP, AKAP13, AKAP9, AKR1A1, AKT3, ALDH18A1, ALDH1L2, ALOX5, ALOX5AP, AMBRA1, AMMECR1L, AMN1, AMOTL1, AMPD3, ANAPC4, ANGEL2, ANGPT2, ANK1, ANK2, ANK3, ANKRD10, ANKRD27, ANKRD28, ANKRD40, ANKRD54, ANKS1A, ANKS1B, ANKS3, ANKS6, ANKZF1, ANO1, ANO5, ANO6, ANXA6, AOPEP, AOX1, AP1G1, AP1S2, AP2A2, AP2B1, AP2M1, AP3B2, AP3M1, AP4B1, AP4E1, AP4S1, AP5Z1, APBA1, APBB2, APC, APLF, APLP2, APOOL, APPL1, ARAP2, ARB2A, AREL1, ARFGAP1, ARFIP1, ARGLU1, ARHGAP1, ARHGAP12, ARHGAP17, ARHGAP21, ARHGAP22, ARHGAP29, ARHGAP32, ARHGAP39, ARHGEF10, ARHGEF10L, ARHGEF11, ARHGEF12, ARHGEF16, ARHGEF26, ARHGEF37, ARHGEF7, ARID1B, ARIH2, ARL13B, ARMC2, ARMC8, ARMC9, ARNT, ARNT2, ARPP21, ARRDC3, ARSK, ARVCF, ASAP2, ASB5, ASB7, ASB9, ASH1L, ASMTL, ASNS, ASPA, ASPH, ASTE1, ASTN1, ASXL3, ATAD1, ATAD2, ATE1, ATF1, ATF7, ATG12, ATG13, ATG16L1, ATG4B, ATG5, ATL1, ATL2, ATM, ATOSA, ATP11A, ATP11B, ATP2A2, ATP2B1, ATP2B4, ATP2C1, ATP6V0A2, ATP6V1C2, ATP7A, ATP8A2, ATP8B1, ATP9B, ATPSCKMT, ATRIP, ATRX, ATXN2, ATXN7, ATXN7L1, AUTS2, B3GAT2, B3GLCT, B4GALT1, B4GALT6, BACH1, BAG4, BAK1, BATF, BAZ1A, BAZ2B, BBS2, BBS9, BBX, BCAS3, BCHE, BCL2L15, BCL6, BCL7A, BCL9, BCLAF1, BCOR, BEND5, BFSP2, BICD1, BIN1, BIRC5, BIRC6, BIVM, BLTP1, BLTP3B, BLVRA, BMAL2, BMF, BNIP2, BORA, BPHL, BPNT1, BPTF, BRAF, BRAT1, BRD2, BRD3, BRD4, BRD8, BROX, BRPF1, BRSK2, BRWD1, BST1, BTBD10, BTBD7, BTBD8, BTF3, BTK, BTRC, BUD13, C11orf24, C12orf43, C19orf12, C1orf159, C2CD2L, C2CD5, C2orf76, C5, C5orf34, C6orf52, C8G, C8orf33, C9orf72, CA13, CABIN1, CABLES1, CACNA1H, CACNB4, CADM1, CADPS, CADPS2, CALD1, CAMK2D, CAMKK2, CAMKMT, CAMSAP1, CAMTA1, CAND2, CAP2, CAPN10, CAPN2, CAPRIN2, CARD10, CARD8, CARD9, CARF, CARMIL1, CARNMT1, CARS2, CASK, CASKIN2, CASP3, CASP6, CASP9, CBFA2T3, CBS, CBX3, CC2D1B, CCAR1, CCDC112, CCDC117, CCDC13, CCDC141, CCDC171, CCDC18, CCDC191, CCDC30, CCDC50, CCDC66, CCDC85A, CCM2L, CCN4, CCNC, CCND3, CCNG1, CCNJL, CCNL1, CCNL2, CCNT2, CCNY, CD38, CD3E, CD44, CD47, CD99L2, CDAN1, CDC14A, CDC14B, CDC25A, CDC42BPA, CDCP1, CDH11, CDH23, CDIN1, CDK11B, CDK14, CDK17, CDK8, CDK9, CDKAL1, CDKL1, CDKL2, CDKL5, CDPF1, CDS1, CDS2, CDYL2, CECR2, CELF2, CELF6, CELSR3, CENPC, CENPI, CENPQ, CEP104, CEP135, CEP15, CEP162, CEP164, CEP170, CEP170B, CEP192, CEP250, CEP290, CEP350, CEP41, CEP57, CEP63, CEP85, CERS5, CERT1, CFAP119, CFAP210, CFAP263, CFAP410, CFAP69, CGNL1, CGRRF1, CHAF1B, CHD1, CHD1L, CHD2, CHD5, CHD6, CHIC1, CHL1, CHODL, CHPT1, CHRNA4, CIAO2A, CIAO3, CIB1, CIB2, CIT, CKAP5, CKB, CLASP1, CLASP2, CLCC1, CLCN3, CLCN5, CLCN6, CLCN7, CLDN10, CLEC16A, CLIP1, CLK2, CLK3, CLK4, CLOCK, CLPX, CLSTN1, CLTB, CLTCL1, CLXN, CMAS, CMC1, CMC2, CNEP1R1, CNIH1, CNKSR2, CNNM2, CNOT4, CNTLN, COA8, COBL, COG1, COG2, COG7, COL11A1, COL13A1, COL1A2, COL27A1, COL4A5, COL5A2, COL6A3, COL7A1, COL8A1, COLEC11, COMTD1, COQ2, COQ9, CORO2B, COX15, COX18, COX19, COX20, COX7A2L, CP, CPAMD8, CPEB3, CPEB4, CPPED1, CPSF7, CPZ, CR1L, CRACDL, CRAMP1, CRAT, CREB1, CREBBP, CREBRF, CREM, CRHR2, CRLF3, CRTAC1, CRTC1, CSPP1, CSTPP1, CTBS, CTC1, CTDSPL, CTIF, CTNNA2, CTNND1, CTNND2, CUL4A, CUTA, CUX2, CYB5R2, CYB5R5, CYBC1, CYFIP2, CYLD, CYP17A1, CYP26A1, CYP2R1, CYP39A1, CYP7B1, CYRIB, CYTH4, DAAM1, DAB1, DAB2, DAB2IP, DAGLA, DAGLB, DAO, DAPK2, DAPP1, DBF4, DBNDD1, DBT, DCAF1, DCAF17, DCAF6, DCBLD2, DCLRE1C, DCP1B, DCUN1D2, DCUN1D4, DCX, DDB2, DDHD1, DDHD2, DDIAS, DDR2, DDX25, DDX46, DDX59, DEF6, DENND1A, DENND1B, DENND2B, DENND3, DENND4A, DENND5A, DENND5B, DENND6A, DEPDC5, DERL2, DERL3, DESI2, DFFA, DGAT2, DGKD, DGKQ, DHRS11, DHRS7, DHX35, DHX40, DIAPH2, DIDO1, DIP2A, DIP2B, DIP2C, DIPK2B, DIS3, DISC1, DLG1, DLG3, DLGAP4, DMD, DMTF1, DMXL1, DMXL2, DNA2, DNAAF19, DNAAF4, DNAH10, DNAH3, DNAJA3, DNAJC16, DNAL1, DNLZ, DNM1, DNMBP, DNTTIP1, DOCK10, DOCK11, DOCK3, DOCK4, DOCK7, DOCK9, DOK7, DOP1A, DOP1B, DPAGT1, DPM1, DPP4, DPY19L4, DRC10, DRC4, DRC8, DROSHA, DSE, DSG2, DSN1, DST, DSTYK, DTD1, DTNA, DUSP10, DUSP6, DVL1, DVL3, DYNC1I2, DYNC2H1, DYNC2I1, DYRK2, DYSF, DZANK1, DZIP1, DZIP1L, E2F4, E2F6, EAF1, EBAG9, EBF1, ECHDC1, ECI2, ECT2, EDA, EDA2R, EDEM2, EDN3, EDNRA, EDRF1, EED, EEF1AKMT2, EEF1D, EEF1E1, EEF2K, EFCAB5, EFNA5, EFR3A, EFR3B, EHBP1, EIF2AK2, EIF4E2, EIF4E3, EIF4G2, EIF4G3, ELAVL2, ELF1, ELF2, ELMOD1, ELN, ELOVL6, EMC1, EME2, EMID1, EMILIN3, EML1, EMSY, ENAH, ENKD1, ENO2, ENOX1, ENOX2, ENPP2, ENTPD4, EP400, EPB41, EPB41L1, EPB41L2, EPB41L3, EPB41L4B, EPB41L5, EPC1, EPDR1, EPHA1, EPHA4, EPHA5, EPHB6, EPM2A, EPN2, EPRS1, EPS15, EPS15L1, ERBB4, ERBIN, ERC1, ERCC4, ERCC5, ERCC6, ERCC6L2, ERCC8, ERG, ERGIC3, ERICH1, ERICH3, ERLIN1, ERN1, ERO1B, ESCO1, ESRP2, ESYT2, ETV7, EVA1C, EVC2, EXD2, EXD3, EXOC1, EXOC3L1, EXOC5, EXOC6, EXOC6B, EXOC7, EXTL3, EYA4, EZH1, EZH2, F5, FA2H, FAABTP, FADS6, FAM120A, FAM131B, FAM135A, FAM13A, FAM149A, FAM149B1, FAM161A, FAM161B, FAM171A1, FAM174A, FAM184A, FAM184B, FAM193A, FAM219B, FAM221A, FAM222B, FAM3B, FAM76A, FAM76B, FAN1, FANCA, FANCC, FANCE, FANCI, FANCL, FANCM, FAP, FARP1, FARP2, FAT1, FAT3, FAT4, FAXC, FBF1, FBH1, FBLIM1, FBLN1, FBRSL1, FBXL2, FBXL4, FBXO25, FBXW11, FCHO2, FCHSD1, FCSK, FDX1, FDXR, FERMT1, FGD5, FGF12, FGF13, FGFR2, FGG, FGGY, FHIP2A, FHOD1, FHOD3, FILIP1, FKBP14, FKBP15, FKBP6, FKTN, FLNB, FMNL1, FMNL2, FNBP4, FNIP2, FOXN3, FOXP1, FOXP4, FOXRED1, FRAS1, FREM1, FRMD1, FRMD4B, FRRS1, FRY, FRYL, FUCA1, FUT8, FYCO1, FYN, FZD6, G2E3, G6PC2, GAB1, GABBR2, GABRA1, GABRA3, GABRB2, GAL, GALC, GALNS, GALNT12, GALNT13, GALNT16, GALNT7, GARNL3, GAS2, GATD1, GC, GCH1, GCLC, GCOM1, GDE1, GDPD2, GDPD5, GEN1, GFM2, GFRA2, GGA3, GGNBP2, GGT7, GHRL, GIGYF2, GIN1, GIT1, GIT2, GJC1, GK5, GLCE, GLI2, GLIPR2, GLIS1, GLS, GLYCTK, GNA13, GNB1, GNB1L, GNE, GNPDA2, GNPNAT1, GNPTAB, GOLGA1, GOLGA2, GOLGA4, GOLM2, GOPC, GORASP1, GPAT2, GPATCH8, GPCPD1, GPHN, GPM6B, GPR155, GPR156, GPSM1, GRAMD2B, GRAMD4, GRB10, GRB14, GRHL2, GRIA1, GRIK1, GRIP1, GRK3, GRK5, GRK6, GRM7, GSAP, GSDMA, GSTZ1, GTF2I, GTF2IRD1, GTF3C5, GTPBP10, GTPBP2, GUCD1, GUF1, GULP1, GUSB, GXYLT1, GYG1, HACD2, HACD3, HACE1, HACL1, HAGH, HAGHL, HAPSTR1, HAUS2, HAUS8, HBEGF, HBP1, HCCS, HCLS1, HDAC4, HDAC7, HEATR5A, HEATR6, HECA, HECTD1, HECW2, HELB, HELQ, HELZ, HEMGN, HEMK1, HEPH, HERC1, HERC2, HERC3, HEY2, HGF, HHAT, HIBCH, HIC2, HID1, HIP1R, HIVEP3, HKDC1, HLCS, HMBOX1, HMCN1, HMGCLL1, HNF4A, HNRNPA3, HNRNPAB, HNRNPH1, HNRNPK, HNRNPLL, HNRNPM, HNRNPR, HNRNPU, HOOK1, HPS3, HPS4, HPS5, HPSE, HPSE2, HRAS, HSD11B1L, HSF2, HSP90AB1, HSPBAP1, HTT, HYCC1, HYCC2, IAH1, IARS1, ID4, IDNK, IFFO2, IFNAR2, IFT122, IFT172, IFT25, IFT27, IFT57, IGF2BP2, IGHMBP2, IGSF11, IKBKB, IKZF2, IL13RA1, IL13RA2, IL15, IL18, IL22RA1, IL33R, ILDR2, IMMT, IMPG2, INCENP, INO80D, INPP4A, INPP4B, INPP5E, INTS10, INTS6, INTS8, IP6K1, IPO11, IQGAP1, IQGAP2, IQSEC1, IQUB, IRF2, IST1, ITFG2, ITGA6, ITGA8, ITGB1, ITGB8, ITPA, ITPR1, ITPR2, ITSN1, ITSN2, IVNS1ABP, IWS1, JADE2, JAKMIP1, JKAMP, KALRN, KANSL1, KANSL1L, KANSL3, KAT2B, KAT7, KATNAL1, KBTBD2, KCNAB2, KCNK5, KCNMA1, KCNMB1, KCNN2, KCNQ1, KCTD18, KCTD20, KCTD5, KCTD9, KDM1A, KDM2B, KDM4B, KHDRBS3, KIAA0319L, KIAA0586, KIAA0753, KIAA0825, KIAA1217, KIAA1328, KIAA1549, KIAA1549L, KICS2, KIDINS220, KIF13A, KIF13B, KIF16B, KIF1A, KIF1B, KIF21A, KIF21B, KIF23, KIF25, KIF2A, KIF2C, KIF3A, KIF9, KIRREL3, KLC4, KLF11, KLF12, KLF7, KLHDC1, KLHL12, KLHL17, KLHL20, KLHL29, KLHL42, KLHL7, KLHL8, KMT2A, KMT2C, KMT2E, KPNA5, KPNA6, KRAS, KREMEN1, KSR1, KSR2, KTN1, KYAT3, L2HGDH, L3MBTL2, LAMA1, LAMA2, LAMA5, LAMB3, LAMC3, LAMP2, LANCL1, LARP4, LCMT2, LCOR, LCORL, LCT, LDB2, LDLRAP1, LEF1, LEPROT, LGI1, LGI2, LHFPL3, LIMA1, LIMCH1, LIMK2, LIN54, LIN7A, LINS1, LITAF, LLGL2, LMF1, LMLN, LMO7, LONRF2, LOXL3, LPAR4, LPCAT3, LPIN1, LPP, LRCH1, LRCH2, LRP2, LRP2BP, LRP4, LRP8, LRRC23, LRRC28, LRRC49, LRRFIP1, LRRFIP2, LRRK1, LRRK2, LSAMP, LTBP1, LTO1, LUC7L, LUC7L3, LXN, LYRM1, LYST, MACF1, MACROH2A1, MACROH2A2, MADD, MAGI1, MAGI2, MALL, MALT1, MAN2A1, MAN2C1, MAP2, MAP2K1, MAP2K5, MAP3K15, MAP3K5, MAP3K7, MAP3K9, MAP4, MAP4K4, MAP7, MAP7D1, MAP7D2, MAP9, MAPDA, MAPK12, MAPK14, MAPK15, MAPK8IP1, MAPK8IP3, MAPK9, MAPKAP1, MAPKBP1, MAPT, MARK1, MARK3, MAST4, MASTL, MAT2B, MATCAP1, MATCAP2, MATN2, MATR3, MBNL1, MBNL2, MBNL3, MBOAT2, MBTD1, MBTPS2, MCEE, MCF2, MCM8, MCM9, MCTP1, MDM4, ME3, MEAF6, MECOM, MED12L, MED13, MED14, MED15, MED23, MED9, MEF2C, MEF2D, MEGF6, METTL25, METTL6, METTL9, MFAP5, MFF, MFSD12, MFSD6, MGA, MGAT4B, MGAT4C, MGAT5B, MGLL, MICALL1, MICALL2, MICU3, MIIP, MIMS1, MIOS, MITD1, MITF, MKKS, MLF1, MLH1, MLLT1, MLLT10, MMAB, MMACHC, MMADHC, MMD2, MMP17, MMP19, MMP24, MND1, MOB3C, MOCS1, MOCS2, MON2, MORF4L1, MPDZ, MPG, MPHOSPH8, MPP1, MPP3, MPPE1, MPPED1, MRAS, MRNIP, MRPS16, MRPS23, MRS2, MSANTD2, MSANTD3, MSH4, MSI1, MSRA, MTA3, MTBP, MTCL1, MTF2, MTFMT, MTHFSD, MTIF3, MTM1, MTMR1, MTMR3, MTRF1, MTSS1, MTSS2, MTUS1, MTX3, MYB, MYBL2, MYCBP2, MYEF2, MYH10, MYLK, MYLK3, MYNN, MYO16, MYO18A, MYO19, MYO1B, MYO1E, MYO9A, MYO9B, MYOCD, MYOF, MYRF, MYSM1, N4BP1, NAA16, NAA35, NAA40, NAAA, NAALAD2, NADK, NAGPA, NAP1L1, NAP1L4, NAV2, NBAS, NBEA, NBEAL1, NBR1, NCAM1, NCAPG2, NCF1, NCKAP1, NCLN, NCOA1, NCOA2, NCOA5, NCOA6, NDFIP2, NDOR1, NDRG3, NDRG4, NDST3, NEB, NEBL, NECAB2, NECAP1, NEDD4L, NEIL3, NEK1, NEK8, NEMF, NEMP2, NEO1, NF2, NFASC, NFAT5, NFATC1, NFATC3, NFIA, NFIB, NFRKB, NFYA, NFYB, NHEJ1, NHLRC3, NHS, NIN, NIPA2, NIPAL3, NISCH, NKAIN3, NKAIN4, NKD1, NKIRAS1, NKTR, NLGN3, NME6, NOVA1, NOX4, NOXA1, NPAS2, NPAT, NPHP1, NPLOC4, NPNT, NPR3, NPRL3, NR1H3, NR2C1, NR2C2, NR3C2, NRCAM, NRF1, NRG4, NRXN1, NSD2, NSD3, NSG1, NSMF, NSUN2, NSUN6, NT5C1A, NT5C2, NT5C3A, NT5E, NTAN1, NTAQ1, NTHL1, NTM, NTNG1, NTRK3, NTS, NUBP1, NUBPL, NUDT14, NUMB, NUP188, NUP42, NXPE3, OCRL, ODR4, OGDHL, OGFOD3, OGG1, OGT, OPA1, ORAI2, ORC3, OSBP2, OSBPL1A, OSBPL3, OSBPL6, OSBPL9, OSGEPL1, OSMR, OTOA, OTULIN, OTULINL, OVOL2, OXNAD1, OXR1, P2RX4, P3H2, P4HA1, P4HA2, P4HA3, PABIR1, PACRG, PACS2, PACSIN2, PAK1, PAK6, PALLD, PAM, PAN3, PAQR3, PARD3, PARL, PARP11, PARP6, PARPBP, PARVA, PATJ, PATZ1, PAX2, PBX3, PCBP3, PCGF5, PCGF6, PCK2, PCM1, PCMT1, PCNX2, PCNX4, PCSK6, PCYT2, PDGFD, PDLIM1, PDLIM3, PDLIM5, PDS5A, PDS5B, PDSS1, PDXDC1, PELI2, PEMT, PER3, PEX11A, PEX5, PEX6, PFDN1, PFKFB2, PFKFB3, PFKP, PGAP1, PGS1, PHC1, PHC3, PHF11, PHF14, PHF2, PHF20, PHF20L1, PHKA2, PHKB, PHLDB1, PHLDB2, PHPT1, PHTF2, PI4KA, PIAS2, PIBF1, PIDD1, PIGB, PIGN, PIH1D2, PIK3C3, PIK3CB, PIK3CD, PIKFYVE, PIP4K2A, PIP4K2B, PIP5K1B, PIP5K1C, PITHD1, PITPNB, PITPNM2, PITX1, PKD1, PKM, PKNOX1, PKP3, PLA2G4A, PLA2G7, PLCB1, PLCG2, PLCL2, PLCXD1, PLD1, PLEKHA1, PLEKHA2, PLEKHA5, PLEKHA6, PLOD1, PLOD2, PLPP1, PLPP4, PLS3, PLSCR4, PLXDC1, PLXNA2, PLXNC1, PM20D2, PMS2, PNISR, PNPLA6, PNPT1, POC5, POLB, POLH, POLL, POLQ, POMT1, POMT2, POP1, POP5, POPDC3, POT1, POU2F1, PPA2, PPARD, PPARG, PPARGC1B, PPCDC, PPFIA1, PPFIBP1, PPFIBP2, PPHLN1, PPIL3, PPIP5K1, PPIP5K2, PPM1K, PPP1R12A, PPP1R12B, PPP1R13B, PPP1R21, PPP1R7, PPP1R9A, PPP2R3A, PPP2R3C, PPP2R5C, PPP3CB, PPP4R3A, PPP4R4, PPP6R2, PPP6R3, PRDM1, PRDM10, PRDM11, PRDM5, PREPL, PRIMPOL, PRKACB, PRKAG2, PRKAG3, PRKG2, PRODH, PROM1, PROSER1, PRPF18, PRPF38B, PRPF39, PRPF40A, PRPS2, PRPSAP1, PRPSAP2, PRR14L, PRR5, PRR5L, PRRC2B, PRTFDC1, PRTG, PRXL2C, PSD2, PSD3, PSME4, PSMG1, PSTK, PTBP2, PTBP3, PTCD2, PTCHD1, PTDSS1, PTK2, PTPN1, PTPN14, PTPN21, PTPN4, PTPN7, PTPRD, PTPRF, PTPRK, PTPRM, PTPRS, PTPRU, PTPRZ1, PTS, PUF60, PUM1, PUM2, PUS10, PUS3, PUS7L, PUSL1, PXDN, PXK, PXN, PXYLP1, QRSL1, QTGAL, QTMAN, R3HDM1, R3HDM2, RAB11FIP1, RAB11FIP4, RAB11FIP5, RAB28, RAB9B, RABEPK, RABGGTB, RAD1, RAD18, RAD50, RAD51D, RAF1, RAI14, RALGAPA1, RALGAPA2, RALGPS2, RALY, RANBP17, RANBP3, RANBP3L, RAP1GAP2, RAP1GDS1, RAPGEF1, RAPGEF4, RAPH1, RARB, RARS1, RARS2, RASA2, RASEF, RASGRP1, RASL11B, RASSF7, RBBP6, RBFA, RBFOX1, RBKS, RBM24, RBM25, RBM26, RBM27, RBM39, RBM48, RBM5, RBPMS, RC3H1, RCBTB1, RCBTB2, RELCH, RELN, REPS1, RETREG1, REV1, RFT1, RFX2, RGS11, RGS9, RHBDF1, RHOF, RHOQ, RHOT1, RHPN2, RIF1, RIOK1, RIPK1, RIPOR1, RIPOR3, RMC1, RMDN2, RMND1, RMND5A, RMP64, RNASEH2B, RNASEL, RND2, RND3, RNF111, RNF149, RNF157, RNF215, RNF220, RNFT2, RNGTT, RNPEP, RNPS1, ROBO1, ROBO2, ROCK2, ROGDI, RPAP1, RPGR, RPGRIP1L, RPN2, RPRD2, RPS24, RPS6KA1, RPS6KA5, RPS6KA6, RPS6KB1, RPS6KC1, RPS6KL1, RPTOR, RRBP1, RREB1, RSPH9, RSRC2, RTN4, RTN4IP1, RUBCNL, RUFY2, RUNX1, RUNX1T1, RWDD3, SALL3, SAMD11, SAMTOR, SANBR, SAP30BP, SAP30L, SAPCD2, SARM1, SASS6, SBF1, SBNO2, SCAF11, SCAF8, SCAI, SCAPER, SCARA5, SCMH1, SCML2, SCNN1B, SCNN1G, SCRIB, SCUBE1, SCUBE2, SCYL2, SCYL3, SDSL, SEC14L1, SEC16A, SEC24B, SEC24C, SEC31A, SEC31B, SEC61G, SECISBP2, SELENON, SEMA3F, SEMA6A, SEMA6D, SENP6, SEPSECS, SERAC1, SERBP1, SERGEF, SERHL2, SERPINE2, SETBP1, SETD4, SFMBT1, SFMBT2, SFPQ, SFSWAP, SFT2D2, SGCD, SGCE, SGK3, SGPL1, SGSM2, SGSM3, SH2B3, SH2D4A, SH3GL1, SH3GLB1, SH3GLB2, SH3PXD2B, SHISA5, SHPK, SHPRH, SIDT1, SIK2, SIK3, SIMC1, SIPA1L2, SIRAL1, SIRT4, SKI, SKIC8, SLAIN1, SLC10A7, SLC11A1, SLC12A7, SLC12A8, SLC16A12, SLC16A9, SLC19A2, SLC1A1, SLC1A6, SLC20A2, SLC22A16, SLC22A4, SLC23A2, SLC24A3, SLC24A4, SLC25A12, SLC25A13, SLC25A16, SLC25A25, SLC25A26, SLC25A29, SLC25A3, SLC25A30, SLC25A36, SLC25A39, SLC25A43, SLC26A5, SLC26A8, SLC29A3, SLC2A8, SLC31A1, SLC33A1, SLC35A1, SLC35B3, SLC35F2, SLC35F5, SLC35F6, SLC35H1, SLC36A4, SLC38A10, SLC38A12, SLC38A6, SLC39A8, SLC44A3, SLC44A5, SLC45A1, SLC46A1, SLC4A4, SLC4A7, SLC66A2, SLC66A3, SLC6A6, SLC75A1, SLC7A2, SLC7A6, SLC8A1, SLC8B1, SLC9A7, SLC9A8, SLC9B2, SLCO4A1, SLF2, SLIT2, SLMAP, SLX4, SMARCA1, SMARCAD1, SMARCC1, SMARCE1, SMC3, SMCHD1, SMOX, SMPD4, SMTN, SMTNL2, SMYD3, SMYD4, SMYD5, SNAP23, SNAP47, SNAP91, SNRNP48, SNX14, SNX19, SNX2, SNX25, SNX29, SOCS7, SORBS1, SORBS2, SORCS2, SORL1, SOS1, SOX5, SP2, SP4, SPAG6, SPAG9, SPART, SPATA13, SPATA18, SPATA2, SPATA6, SPATS2L, SPEN, SPG11, SPG21, SPINK2, SPINT1, SPIRE1, SPOCK1, SPOUT1, SPRED1, SPTAN1, SRC, SRD5A1, SREK1, SRGAP1, SRPK2, SRRD, SRSF1, SRSF11, SSBP3, ST3GAL3, ST3GAL6, ST6GAL1, ST6GALNAC1, ST6GALNAC5, ST7, ST7L, ST8SIA1, ST8SIA6, STAU1, STEAP3, STIL, STK24, STK36, STK38L, STK39, STKLD1, STOX2, STRADB, STRN, STRN3, STXBP3, STXBP6, STYX, STYXL1, SUGCT, SULF1, SULT4A1, SUN1, SUPT20H, SUPT5H, SUPV3L1, SUSD1, SUSD4, SVIL, SWI5, SWT1, SYDE2, SYNE1, SYNE2, SYNJ1, SYNRG, SYT1, SYT16, SYT17, SYTL2, SZRD1, SZT2, TAB1, TACC2, TAF12, TAF8, TANGO2, TANK, TAP1, TAPBPL, TAPT1, TASOR, TASP1, TATDN1, TAX1BP1, TBC1D14, TBC1D2, TBC1D22B, TBC1D2B, TBC1D31, TBC1D4, TBC1D8, TBC1D9B, TBCD, TBCEL, TBP, TBPL1, TBX5, TC2N, TCEA2, TCERG1, TCF12, TCF20, TCF3, TCF7L2, TCOF1, TCTN1, TCTN3, TDRD7, TEAD3, TEAD4, TECPR1, TECR, TECRL, TEDC1, TENM4, TENT2, TENT4A, TERF1, TET1, TEX11, TEX47, TFB2M, TFCP2L1, TFDP2, TFPI, TGFBR1, THADA, THOC1, THRAP3, THRB, THSD1, THSD7B, TIA1, TIRAP, TJAP1, TJP1, TLE1, TLE4, TLK2, TLL2, TLN2, TM6SF1, TMBIM4, TMED2, TMEM106C, TMEM131L, TMEM135, TMEM144, TMEM14A, TMEM169, TMEM170B, TMEM178A, TMEM181, TMEM184B, TMEM208, TMEM222, TMEM245, TMEM255A, TMEM260, TMEM266, TMEM38B, TMEM39A, TMEM51, TMEM62, TMEM63A, TMEM65, TMEM67, TMEM71, TMEM94, TMOD3, TMPO, TMPRSS13, TMPRSS9, TMTC4, TNC, TNFRSF11A, TNFRSF1B, TNIK, TNKS2, TNNT2, TNNT3, TNRC6A, TNRC6B, TNS1, TOGARAM1, TOLLIP, TOM1L1, TOM1L2, TOP2B, TOX, TOX3, TP53BP1, TP53INP1, TP63, TP73, TPCN1, TPD52, TPK1, TPP1, TPPP, TPRA1, TPST2, TRA2A, TRA2B, TRADD, TRAF2, TRAF3, TRAF5, TRAFD1, TRAK1, TRAK2, TRAPPC13, TRAPPC8, TRDMT1, TRIM33, TRIM36, TRIM37, TRIM59, TRIM65, TRIM9, TRIOBP, TRIP12, TRIQK, TRMT2A, TRNAU1AP, TRPC1, TRPC3, TRUB1, TRUB2, TSC2, TSEN54, TSPAN18, TSPAN2, TSPAN9, TSPEAR, TSSC4, TTBK2, TTC12, TTC13, TTC21B, TTC28, TTC3, TTC8, TTI2, TTLL1, TTLL11, TTLL13, TTLL5, TTLL7, TTLL9, TUBD1, TUBE1, TUBGCP5, TUFT1, TULP4, TVP23A, TXNDC17, TXNL1, TXNRD2, TYRO3, U2AF1, UACA, UAP1L1, UBA7, UBAP2L, UBASH3B, UBE2D1, UBE2T, UBE2Z, UBE3B, UBE3D, UBE4A, UBE4B, UBN1, UBP1, UBR1, UBR2, UCKL1, UGGT1, UHRF2, ULK1, ULK2, UNC13B, UNC13C, UNC79, UNK, UNKL, UPB1, UPRT, UQCRC2, URB1, UROD, UROS, USF3, USP20, USP24, USP25, USP33, USP34, USP37, USP40, USP46, USP48, USP51, USP54, USP6NL, USP8, USPL1, UTRN, VAMP4, VAV2, VAV3, VCAM1, VCL, VDAC3, VEGFA, VEGFC, VGLL1, VHL, VIP, VIPAS39, VIPR2, VLDLR, VMA12, VMP1, VPS13A, VPS13B, VPS13C, VPS26C, VPS29, VPS39, VRK1, VRK2, VRK3, VWA2, VWA3A, VWA5B1, VWA8, WAPL, WASF3, WASHC5, WASL, WBP1L, WBP4, WDCP, WDFY2, WDPCP, WDR19, WDR20, WDR26, WDR31, WDR35, WDR45B, WDR7, WDR90, WDSUB1, WFDC1, WNK1, WNK2, WRAP73, WSB1, WTAP, WWP1, XPC, XPO4, XPO5, XYLT2, YAE1, YAP1, YEATS2, YPEL1, YPEL2, YPEL5, YRDC, YTHDC1, YTHDC2, ZBTB35, ZBTB41, ZBTB49, ZC2HC1A, ZC3H11D, ZC3H13, ZC3H18, ZC3HAV1, ZCCHC2, ZCCHC4, ZDHHC1, ZDHHC17, ZDHHC2, ZDHHC21, ZDHHC23, ZDHHC6, ZDHHC7, ZFAND4, ZFAND6, ZFAT, ZFHX3, ZFYVE27, ZFYVE28, ZMIZ1, ZMYM3, ZMYND10, ZMYND8, ZNF142, ZNF148, ZNF185, ZNF207, ZNF217, ZNF236, ZNF326, ZNF341, ZNF384, ZNF385B, ZNF385C, ZNF385D, ZNF414, ZNF451, ZNF462, ZNF512B, ZNF618, ZNF644, ZNF800, ZNF821, ZNF827, ZRANB3, ZUP1
